Paper: PMC3615413
Gene lists read by software from the paper's tables and supplementary files (Rummagene). Names were converted to human gene symbols, whatever the organism studied; row order is not kept.

Column: v1.xml-Table_4-Gene
Genes (18): ACOX3, ANK2, DCBLD2, DIAPH3, FRMD4B, GNA14, HBS1L, LARGE1, MIF, NIPA1, RAP1GAP2, RELL1, SALL3, SLC25A21, SNRPN, SPPL2A, ST3GAL6, VPS13C
